Paper: PMC6407913
Source: Rummagene, which extracts columns of genes from supplementary tables. Genes are given as human symbols even where the study used another organism, and not in the table's order.

Column: pt8b00012_si_003.xlsx-Sheet1-RECEPTOR
Caption: pt8b00012_si_003.xlsx
Genes (288): PROK2, GPR21, NTSR2, TAAR6, CXCR2, C5AR2, ADGRG2, GABBR1, GPR4, TACR3, EDNRA, PTH2R, GPR34, MRGPRD, GPR78, ADORA2A, ADRA2B, ADRA1A, GPR45, GPR17, ADORA2B, HTR1A, PTGIR, LGALS3, ADORA1, GPR55, TACR1, DRD3, GPR173, GIPR, GPR156, CNR2, GPR148, P2RY14, GPR171, LPAR5, GPR31, NMBR, ADGRA3, TAAR1, HTR2A, GPR63, CCKAR, GPRC5C, GPR68, CX3CR1, CHRM4, PRLH, P2RY8, ACKR3, GRPR, FPR2, MRGPRX1, ADGRD1, F2RL2, GPR152, GLP1R, DRD2, GRM6, TAAR2, P2RY2, S1PR4, GPR132, GPRC5B, LPAR6, PTGER2, OXER1, GPR101, CCKBR, FPR1, ADGRG5, CCR5, MC5R, PTAFR, GPR183, GPR27, HTR1F, GPR174, GPR22, MAS1, OPN3, MTNR1A, GPR151, GPR150, AGTR1, PTGFR, HRH1, HTR1D, S1PR5, FPR3, CHRM3, GPR61, APLNR, HTR6, TAAR9, HRH2, ADCYAP1R1, GPR85, SSTR3, ADORA3, GPR3, MRGPRX2, P2RY10, SSTR5, NPFFR1, CXCR5, GRM1, LPAR2, OXGR1, CASR, ADGRF5, GRM8, ADRA1D, SSTR1, GPR119, SCTR, ADRB3, GPR83, P2RY11, GPR135, GRM5, ADRB2, P2RY4, CCR2, C5AR1, GPR18, GPR87, F2R, NPY5R, CCR6, CRHR1, GCGR, CRHR2, PTH1R, MAS1L, TAAR5, GPR52, GPR176, GPR62, PTGDR, GHSR, RXFP3, AVPR1A, F2RL3, GPRC5D, LPAR1, ADGRG3, NTSR1, GPR160, MRGPRE, QRFP, CXCR3, SSTR4, GPR20, OPRM1, GPR37L1, GPR157, MC2R, MC4R, P2RY12, S1PR2, ACKR5, GPR75, HTR1E, EDNRB, CMKLR1, GPR142, ADRA1B, CMKLR2, BRS3, GRM4, MC1R, NPY1R, TACR2, ADGRF4, NPS, DRD1, LGALS1, GPR153, ADRA2C, GPR141, CCRL2, PTGER4, LPAR4, HTR2B, AVPR2, RXFP1, TSHR, AVPR1B, ADGRF1, ADGRA2, S1PR1, GPR50, GPR82, CXCR6, HTR1B, P2RY6, ADGRF3, CHRM5, PTGDR2, CALCRL, GPR84, ADGRA1, RXFP2, NPY4R, GHRHR, CYSLTR2, LHCGR, AGTR2, GNRHR, GPRC6A, HTR7, NPY2R, MLNR, CXCR4, GPR19, RXFP4, VIPR2, GPR146, TAAR8, GPR37, MRGPRF, GPR25, GPR39, ADGRG1, GLP2R, GPR143, ADRA2A, DRD5, HTR4, UTS2R, GPR12, CCR7, GRM7, MRGPRG, GPR161, MRGPRX4, CYSLTR1, ADGRG6, S1PR3, P2RY1, OPRK1, CHRM1, P2RY13, TBXA2R, MTNR1B, GPR32, GPR26, CCR10, CHRM2, CCR3, FSHR, ADGRL4, NMUR2, CCR8, OPN5, SSTR2, OPRD1, VIPR1, MRGPRX3, GPR6, GPR158, CNR1, CCR4, ADGRD2, HRH4, SUCNR1, GPRC5A, GPR162, PTGER3, GPR15, CXCR1, LTB4R, PTGER1, GPR35, OXTR, HRH3, DRD4, ADRB1, GPR149, GPER1, NMUR1, FFAR4, GPR65, GPR88, NPFFR2, C3AR1, OPRL1
